Gene lists read by software from the paper's tables and supplementary files (Rummagene). Names were converted to human gene symbols, whatever the organism studied; row order is not kept.

Genes (6): IGFBP5 EGR3 BCL2 IGFBP4 HDAC6 RPL13A
Column: cam40001-0328.nxml--Gene
Caption: ER and several ER target genes that were identified in our previous study [15–17] (**Table 2**)  Primers used for real-time PCRRPL13ABcl-2EfpEGR3ERαHDAC6IGFBP4IGFBP5Ki67PgR

Paper: PMC3544461
